Source: Rummagene, which extracts columns of genes from supplementary tables. Genes are given as human symbols even where the study used another organism, and not in the table's order.

Genes (14): CHSY1, FNDC3B, SMAD3, LRRK1, ADAMTS6, VKORC1L1, NR3C2, COL8A2, COL4A3, TMEM248, LPAR1, COL5A1, EFNA5, ARID5B
Column: v1.xml-Table_2-Locusa

Paper: PMC3720123
